Source: Rummagene, which extracts columns of genes from supplementary tables. Genes are given as human symbols even where the study used another organism, and not in the table's order.

Genes (686): CAMKV RAD54L2 SAT1 CDYL LPIN1 SGSM2 RANBP3L ABHD16B NMI AKNAD1 TTC7A EDNRB PDC TPK1 TKT ADRA1A ACRV1 PPM1L TSPAN16 BEX3 SH3GL3 UBL4B KCNJ1 ATAD1 BSPH1 GPC5 EVI5 CCNY CPEB3 GAS1 COL22A1 EPHB6 CSKMT SLC25A4 PPP2R2B FRRS1 ATP7B KCNE5 RBP4 MMP2 PERP DCAF1 LIPE TMEM151B RNF138 OGN SPATA32 NOX3 ZFHX2 ASXL3 PCDH7 DHRS9 CLRN3 RPL14 CCDC91 CIMIP2B MGST3 WWP2 CACUL1 PRSS55 ADH1A CA9 SPATA7 PHKG1 SLC24A2 BCL2A1 CASP9 ZDHHC19 TMEM191C SLC16A7 RGS6 NCOA7 CR1 TFAP2D IL36RN PDZD8 ACTL9 GRK7 LGALS12 ETV7 BIRC7 AKAP1 GARIN4 ZDBF2 CARMIL1 DACT2 CAVIN4 RAB17 SLC24A1 PYROXD2 BFSP2 CAPZB FAM229A PHOSPHO1 IRX2 SIGLEC5 SPTB MARCO CCT8L2 KRT7 CEP76 PEX12 SPEM1 HOXC4 LGALS1 PPP1R12B KLHL10 RASAL1 NR2F1 CNTN3 VAMP8 ZSWIM6 RCN3 AGTR1 CCSER2 EID1 KCTD16 RHOC APOD PCSK1N CCDC70 ACTRT3 DNAJB8 METTL21A NRXN3 LRRC72 SUSD1 GC MROH7 C4A FBXO39 COL9A1 NUAK2 IRGC PDCL2 GPX1 ARMCX2 RAB39A SPATA18 DLG2 HIVEP3 CIMAP2 SLC22A3 STAT4 MLLT11 CAMK4 STAB2 WBP2NL CSTA SLC44A5 LRRC17 SLC6A5 IFI44L CHN2 ARHGEF15 TPPP2 DPP10 TMEM247 USP53 CTNND2 ACE TMEM270 CACNG1 TMEM239 GSTP1 KATNBL1 ACTL7A GIGYF2 TAPBPL ITM2A ASB5 PTGR3 PRKAR1B TMEM232 AZIN2 COL11A2 PRTFDC1 CDKN2AIP TRIM46 FMO1 TSPAN6 DMAC2L FAM187B FCER1A RPS20 AFM SPSB1 SERPINE2 CORO2A LRFN3 PTPN5 ABCA13 ICA1 TLCD3A CNBD1 NRG1 GSTCD FAM220A EFCAB6 GUCY1A2 DEFB1 AQP7 NSUN4 TSKS SCNN1B ADIG TENT5C SPATA9 DELE1 UNC93A HIC2 USP43 CRISP2 TTN DCUN1D1 AFAP1 FAM76B CDYL2 GSG1 CNBD2 FAM131C DNAJA4 IFI44 PPM1A SASH3 ZFHX4 SPATA25 TEX36 FBXO24 CEP112 ATP5PF IQGAP2 TXNDC2 PCK1 CTSS ATP1A4 CCR7 PALMD CMTR2 STAM2 PFN3 NRDC CLIC2 CSTL1 MUC4 SNCG NLRP10 LRRC75B SLC67A2 KCNK5 B3GNT4 ZNF250 ARHGEF25 PPP2R2C RBM43 MTHFR FAM180B ITPRIPL1 TICAM2 ATL3 PDE12 SACK1E DCN PLA2G2C SPACA3 XPNPEP2 HCRTR2 SNED1 PRSS16 ASB17 GARIN3 CPNE5 XPO5 PLCXD2 PTPRC SMAGP CLMN CCDC159 LRRC20 GNAT3 COL6A5 IQCF3 MLXIPL FAS MXD3 ACKR1 ST8SIA2 LRRC52 CYGB ERICH6B CST8 GTSF1L ISOC2 PTN LRRD1 FGD4 S100A6 LUZP1 MAPK8IP3 NUPR2 TUT7 ARMC12 ODF1 PHYHD1 FHL5 OPN5 TMEM215 KCNMB3 CCDC149 MUC21 GPAT4 RAI14 HSD17B2 TMEFF1 SH3BGRL CEP295NL CADM4 KRT12 TIMD4 SPMIP10 DPYSL5 OLFML2A OASL KL RNF133 KIF26B BPIFA3 SLC36A3 INPP4B ATP6V1G3 FSCN3 PRKCQ SNCAIP PHLDB2 TTC23L GRIN2B RAMP2 OTUB2 OIT3 USH2A ST6GALNAC2 PSMB9 ASB15 SEZ6L PRSS37 CD72 RPL39 TULP2 ISG15 FABP12 AP1S3 SP110 P2RX3 TESK2 TM4SF18 CLDN15 UBE2N MORN3 ZNF74 GPR63 SLFNL1 AGBL1 TRMT9B TTC21A SRXN1 PSD3 TMCO2 PMFBP1 SPPL2C TES KIF17 TMPRSS2 SLC22A8 RUNX1T1 SYNJ2 PPIF YOD1 PLCB2 LRRC37A TRIM17 DEFB114 CCIN CCDC33 F12 ELK4 TSSK6 EXOG FBP2 CLPB MIEF1 PRSS58 GPR68 ALOX15B FKBP10 SRF SPATC1L RMDN2 FOXN4 CCDC89 SLC36A1 PROX1 NCCRP1 SAYSD1 MFSD11 ADCYAP1 FAT2 LRRC8B THNSL2 DGKH FBXO30 EDEM1 LPO RNF148 CSRNP3 HIPK1 TEX28 GARIN2 TRPM1 MT3 CNTN5 TSGA13 EDN1 ZRSR2 CHST2 SH2D4A DHRS3 SP5 AFMID TP53TG5 HOOK1 SH3RF2 PAPPA NDUFA13 APOBEC2 KIRREL2 STOML3 DDI1 USP25 KIFAP3 LRTM3 GALNT7 GARIN6 ANKRD53 CYS1 PAQR5 LTB4R RPL6 CFH MYBPC3 ACTL10 PLEKHG2 BANF2 HIP1 NEURL1 TOR1AIP1 BAG5 ADAM21 MED13 LRRC3B IQSEC3 CLVS1 CMC4 TST KRT20 GOLGA7B SRRM4 SPMIP9 AKAP12 MINDY4B RNF122 A1CF GALNTL5 SLC47A2 S100A10 WDR49 RGR LEMD1 MEGF9 DAPK2 CEBPA PLS3 CPEB4 IL1A B2M FAM78A SRPX CNGB3 RAB3IL1 SCP2D1 IGFBP7 FAM209B NUP153 DRC11L SLC22A2 DNAH3 ANKH CORO1A PER1 SPATA19 USP50 CLIP1 NCAM1 DGKI CAPZA3 IL13RA2 STARD9 MFAP4 CDRT4 CLEC1A ZNF135 HEXB RANGAP1 GALNT5 ARHGEF16 DDHD1 TTC39A PDPK1 MAB21L1 CTNNA3 VKORC1 FSCB SLC25A5 CGREF1 ERICH3 IFIT3 CDC42EP1 SLC35G6 GLP2R FGF7 LGALS9 OAZ3 TSSK2 CCDC169 MYCL SKIL PDE9A LDOC1 KHK PTPRU RCC1 ITGBL1 SLC10A6 SLC6A6 CIDEB PLCZ1 FGD2 ARHGDIB KLK10 ZP1 NBR1 FAM76A PDZD11 SPZ1 MS4A5 MAP3K9 ARHGEF2 ATP10A GCG SERPINB13 CCDC185 GLRA3 GEMIN4 SAMD9L CKB CD300LG CDC14A SLC16A9 PRM3 ST3GAL3 EFNA1 S100A11 PPEF1 PTPN4 GLB1 FST SPMIP8 MDK NOVA2 PGGHG PDP1 FOXD2 SAMD4A PHLPP1 ZC2HC1B HMGB4 HK1 SCG2 EIF5A2 DNASE1L1 RTP4 CNN3 TMEM125 NME2 ARMCX6 RASSF6 LRIT2 C1QTNF6 TMEM52 FUNDC2 SYK CDK5R1 LPAR6 PGM2 DHX58 PPP4R1 SPRR4 CCDC182 CRIPTO TSPAN13 TRIM13 FGF10 AFF4 PRUNE1 LIPA MEX3C TRIM66 TMSB10 REC8 PROM2 CABS1 KAT2A GNG11 LRRIQ4 PALM2AKAP2 CMTM7 CELA1 MBD3L1 PIM1 ADM LRRC69 TUBA8 CCDC179 LMO4 SRRM5 EFCAB13 RELN GORASP1 BCAS4 PRR30 SPATA31F3 CCDC188 ANKRD60 LRRTM3 TRIM42 CYSLTR2 MRPL55 NAA10 SPATA3 CCDC102B FAM186A EVC2 SLC38A9 RFX1 RNF44 ACSBG2 COL4A2 PIP5KL1 APLNR XKR6 TOM1L1 SCN4A DCDC2C KIF2B COMTD1 LPP GPD1 CEMIP MNX1 LOXL3 IZUMO1 LRIT1 EPB41L3 IL17RA PCBD1 RNF185 SIAH1 CLDN8 ACER3 VAX2 UBQLNL TSSK3 CDCA2 SGIP1 MALL ANKEF1 IL1RN
Column: TEMI_A_2332657_SM5726.xlsx-Sheet1-Gene_ID

Paper: PMC11057402
